Paper: PMC10558732
Source: Rummagene, which extracts columns of genes from supplementary tables. Genes are given as human symbols even where the study used another organism, and not in the table's order.

Column: main.nxml--Name
Caption: EC 2.1.1.10, respectively, were all significantly up-regulated in bacteriomes compared to the body tissues (**Table 1**)  Expression of symbiosis-related homologs in bacteriomes compared to the body tissues for D. citri and B. cockerelliCollaborative essential amino acid genesP5CSOATBCATSDSAATCBLBHMTNon-essential amino acid psyllid genesGOGATGDHGSPAHASNSASPGP5CRCGLPGDHPSATPSP
Genes (12): ALDH18A1, ASNS, ASPG, BHMT, CBL, CTH, OAT, PAH, PSAT1, PYCR1, SDS, SERPINA1
